Paper: PMC1794234
Source: Rummagene, which extracts columns of genes from supplementary tables. Genes are given as human symbols even where the study used another organism, and not in the table's order.

Column: 1471-2164-8-33-S3.xls-TICdb-Unnamed_1
Caption: all the records present in the database sorted by gene names is provided [see **Additional file 3**]  Additional File 3A dump of the whole database, listing all 811 records sorted by the HGNC name of the 5' partner genes. Note that the same gene can be a 5' or a 3' partner gene, and that fusion numbers might be repeated if represented by two or more different cross-references  Click here for file
Genes (114): ASPSCR1 ATIC BCL11B BCL2 BCL9 BCR BIRC3 BRWD3 CARS1 CBFB CCDC6 CCDC88C CCND1 CDH11 CDK6 CEP43 CHIC2 CLTC CNBP CNTRL COL1A1 COL1A2 CRTC1 EML1 EPC1 ETV6 EWSR1 FGFR1OP2 FIP1L1 FOXO1 FUS GAPDH GOLGA5 GOPC HAS2 HIP1 HLA-C HMGA1 HMGA2 HP HSP90AA1 HSP90AB1 IKZF1 IL2 IL21R ITK JAZF1 KAT6A KAT6B KMT2A KTN1 LCK LCP1 LIFR LYL1 MEF2D MN1 MSI2 MSN MYH9 MYO18A NCOA4 NFKB2 NIN NOTCH1 NPM1 NUMA1 NUP214 NUP98 NUTM1 OMD PAX5 PAX8 PCM1 PDE4DIP PICALM PIM1 PML POU2AF1 PRKAR1A RABEP1 RANBP17 RANBP2 RBM15 RHOH RNF213 RPN1 RUNX1 SEC31A SENP6 SPECC1 SRSF3 SS18 SS18L1 STAT5B TAF15 TAL1 TCEA1 TCF12 TCF3 TFG TFRC THRAP3 TLX1 TMPRSS2 TP53BP1 TPM3 TPM4 TPR TRIM24 TRIM33 TRIP11 ZBTB16 ZMYM2

Column: 1471-2164-8-33-S3.xls-TICdb-Unnamed_5
Genes (138): ABI1 ABL1 ABL2 ACSL6 ADD3 AFDN AFF1 AFF3 AFF4 ALK ARHGAP20 ARHGAP26 ARHGEF12 ASXL2 ATF1 BCL11B BCL6 BCL7A BRD4 CBFA2T3 CBL CCDC28A CCNB1IP1 CCND1 CCND3 CDKN2A CDX2 COX6C CREB3L1 CREB3L2 CREBBP DAB2IP DAZAP1 DDIT3 DDX10 DEK ELL EP300 EPS15 ERG ETV1 ETV4 ETV6 FCRL4 FEV FGFR1 FGFR3 FHIT FLI1 FLT3 FOXO3 FOXP1 FSTL3 GAS7 GMPS GPHN HLF HOXA11 HOXA13 HOXA9 HOXC11 HOXC13 HOXD11 HOXD13 JAK2 KDSR KMT2A KNL1 LAMA4 LASP1 LPP MALT1 MAML2 MAPRE1 MECOM MLLT1 MLLT10 MLLT11 MLLT3 MLLT6 MRPS10 MRTFA MTCP1 MUC1 MYC MYH11 MYO1F NCKIPSD NR4A3 NSD1 NSD2 NSD3 NTRK1 NTRK3 PATZ1 PAX3 PAX5 PBX1 PDGFB PDGFRA PDGFRB PER1 PHF1 PICALM PLAG1 POU5F1 PPARG PRRX1 PRRX2 PSIP1 RAD51B RAP1GDS1 RARA RET ROS1 RUNX1 RUNX1T1 SH3D19 SH3GL1 SORBS2 SSX1 SSX2 SSX4 SUZ12 SYK TBXAS1 TET1 TFE3 TFEB TFPT TOP1 USP42 USP6 WT1 WWOX YTHDF2 ZFYVE19 ZNF687
